Paper: PMC5666330
Gene lists read by software from the paper's tables and supplementary files (Rummagene). Names were converted to human gene symbols, whatever the organism studied; row order is not kept.

Column: ijbsv13p1152.nxml--Gene
Caption: method. The primers designed for real-time PCR were listed in Table 1 and Table **2**  Primer DNA sequences for Quantitative PCR of pig RNA samplesActinPGC-1αCASQ-1COX5BCOX6ACOX6BCOX6CCSMbMYH1MYH2AMYH2BMYH2XPDK1PDK4Tnni1Tnni2
Genes (10): COX5B, COX6A1, COX6B1, COX6C, CS, MYH1, MYH2, MYH4, PDK1, PDK4
